Paper: PMC12547896
Source: Rummagene, which extracts columns of genes from supplementary tables. Genes are given as human symbols even where the study used another organism, and not in the table's order.

Column: mmc2.pdf-0-Nearest_Gene
Genes (17): AXIN1, BMP2, CNNM2, ELP6, GLRA1, KCNQ5, LRRC4C, PRSS56, RASGRF1, RBP3, RCBTB1, RDH5, SNTB1, VIPR2, WNT7B, ZMAT4, ZNRF3
